Gene lists read by software from the paper's tables and supplementary files (Rummagene). Names were converted to human gene symbols, whatever the organism studied; row order is not kept.

Genes (6): NTHL1, APC, RNF43, CHEK2, PTEN, MUTYH
Column: medsci-06-00031.nxml--Genes

Paper: PMC6024750
